Source: Rummagene, which extracts columns of genes from supplementary tables. Genes are given as human symbols even where the study used another organism, and not in the table's order.

Genes (6): AKT3 CCND2 EZH2 MYCN NSD1 PTEN
Column: v1.xml-TABLE_1-Gene

Paper: PMC8725575
